Source: Rummagene, which extracts columns of genes from supplementary tables. Genes are given as human symbols even where the study used another organism, and not in the table's order.

Genes (7): KRT5, KRT4, KRT10, KRT1, KRT3, KRT9, KRT7
Column: v1.xml-TABLE_1-Library

Paper: PMC10416360
